Paper: PMC12238092
Source: Rummagene, which extracts columns of genes from supplementary tables. Genes are given as human symbols even where the study used another organism, and not in the table's order.

Column: Supplementary_file_1.xlsx-Time-Subject
Genes (14): RPS24, RPS28, RPS26, RPS19, RPS17, RPS20, RPS21, RPS25, RPS15, RPS16, RPS18, RPS29, FAU, RPS27
